Paper: PMC3240653
Source: Rummagene, which extracts columns of genes from supplementary tables. Genes are given as human symbols even where the study used another organism, and not in the table's order.

Column: pone.0029263.s003.docx-0-Gene_Symbol
Caption: between the two groups and having at least 1.5-fold difference in the normalized signal (**Table S3**)  Significantly altered proteins and related biological functions.(DOCX)  Click here for additional data file
Genes (60): AMBP, ARHGDIB, PI16, KRT10, SELENOP, IGFBP2, YWHAG, ACTN1, ADA2, APOE, GSN, LPA, CFD, SAA2, ASL, ITIH2, SERPING1, SAA1, PNP, MASP1, PVR, APOF, TTR, CST3, APOM, MSN, PDIA3, AHSG, SERPINA4, AZGP1, LDHB, MCAM, ITIH1, GPLD1, ACTA1, B2M, QSOX1, KRT2, PTGDS, CNTN1, LUM, CD14, PPBP, MBL2, COL6A3, APOC2, TLN1, EFEMP1, SELENBP1, C8A, BCHE, SERPINF1, F10, CRP, SEMA7A, APOC1, TIMP1, C4A, PZP, C4B

Column: pone.0029263.s002.xlsx-Sheet1-Table_S2_Identified_significant_proteins
Caption: different between the two disease states, which corresponded to 152 proteins (Tables S1 and **S2**)  Identified significant proteins(XLSX)  Click here for additional data file
Genes (151): ECM1, SERPINA4, SERPINA10, HRG, GPLD1, HPR, CFD, IGFBP2, CPB2, CFB, KLKB1, LUM, F2, C9, LDHB, C1QB, ACTB, ITIH4, SAA1, QSOX1, CFH, TTR, PFN1, C7, F11, CP, FN1, SAA2, HSPA8, AMBP, HBA2, F10, PROZ, PPBP, MBL2, KRT2, CNTN1, SAA4, FGA, IGFALS, GP1BA, SERPINF1, C1S, SERPINF2, CST3, BLVRB, TLN1, AHSG, ARHGDIB, CFI, PDIA3, AZGP1, YWHAB, VWF, HPX, C6, CLEC3B, VTN, CDH5, C5, LBP, PGLYRP2, FCGBP, CPN1, ADA2, PI16, FLNA, GAPDH, C4B, PCYOX1, LRG1, YWHAG, KRT10, TAGLN2, TPM2, ACTA1, SHBG, AGT, C8A, APOF, ITIH3, CA1, MSN, APOC2, APOH, CPN2, C1QA, ASL, ANPEP, CD14, APOA4, APOE, C8B, PZP, SEMA7A, PVR, CNDP1, LCP1, C4A, BTD, THBS1, B2M, GSN, C1R, ACTN1, CFL1, FCN3, ITIH2, LPA, SERPINC1, SERPIND1, RBP4, COL6A3, SELENOP, APOC3, TNC, PTGDS, C1RL, EFEMP1, APOC1, C2, APOB, ICAM1, C4BPA, PLEK, VCL, A1BG, GC, F5, FAN1, RELN, GGH, VASN, SERPINA3, SERPINA7, C3, MASP1, KNG1, MCAM, SELENBP1, APOL1, TIMP1, ITIH1, CRP, IGFBP6, BCHE, HGFAC, PRDX2, APOM, PNP, SERPING1

Column: pone.0029263.s001.xlsx-Sheet1-Table_S1_Identified_significant_peptides
Caption: 647 were significantly different between the two disease states, which corresponded to 152 proteins (**Tables S1**)  Identified significant peptides(XLSX)  Click here for additional data file
Genes (228): IGL, ADAMTSL2, HP, ERAP1, KNG1, ACTB, TIMP1, BLVRB, MSN, TLN1, PLEK, CDH5, CPN2, C4A, ALB, YWHAG, LPA, PNP, CTSB, APOB, UBE2L3, CNTN1, GSG1L, RELN, MMP8, PODXL, FCGBP, SAA4, APOC2, F11, CA1, LBP, ALDH3A1, APOH, CFD, C5, SERPINA7, GOLGA4, MCAM, VASN, CFH, CLEC3B, THBS1, ANPEP, QSOX1, FGG, CPN1, CFB, F5, FAN1, CNTRL, KRT2, FLNB, ITIH3, VTN, C1QB, C1RL, ADA2, PDIA3, ECM1, LDHB, NRCAM, HRG, APOF, TMBIM6, C7, SERPINA1, PCYOX1, POSTN, CNDP1, GGH, APOC3, GPLD1, SH3BGRL3, F2, PROZ, CRP, TAOK1, PCSK9, GP1BA, TAGLN2, KRT10, CP, CCDC89, PSAT1, GPT, GLRX, SERPINF2, OLFM1, GULP1, MEGF8, CACNA2D1, ITIH4, CDKL1, SELENBP1, SERPINA10, MYCBP2, CST3, SVIL, CD14, APOL1, SERPING1, ICAM1, SMG7, A1BG, DISP3, BCHE, POLR2A, C1S, APOC1, ITIH1, APOA1, CTSA, TKT, IFFO1, ARHGDIB, ACTA1, B2M, TOGARAM1, PFN1, APOM, GSN, CRYZ, ACTN1, MBL2, AHSG, CHIT1, ORM1, SCML2, HGFAC, CFL1, GRM5, A2M, C1QA, CPB2, NRP1, TPM2, C8A, SH3BGRL2, GARIN4, EFEMP1, YWHAB, PPBP, GAPDH, PI16, FCN3, CES1, SELENOP, SERPINA4, IGFBP6, VCL, IGF1, RERE, AMBP, RBP4, AZGP1, UBA1, VWF, BMAL1, CELF4, ERC1, PSMB2, CFI, PZP, BHMT, FCGR3A, C2, BTD, SERPINF1, CR2, GC, FGB, FN1, LIFR, LUM, SERPINC1, C8B, PEBP4, APOE, IGFALS, C4BPA, FBXO32, PVR, BRWD1, SERPINA3, HELLS, ANKRD6, C6, MASP1, VNN1, TNC, FLNA, MED12L, AGT, ASL, COL6A3, C1R, FGA, HPX, IGFBP2, C3, LCP1, TTR, COL1A2, LRG1, PGLYRP2, PPAN, TF, KLKB1, C9, SLC14A2, APOA4, DSTN, F10, SEMA7A, CUL4A, C4B, SLC9A6, FTL, ITGA2B, ITIH2, SHBG, SERPIND1, PRDX2, HPR, HSPA8, PTGDS, DKK3
